Gene lists read by software from the paper's tables and supplementary files (Rummagene). Names were converted to human gene symbols, whatever the organism studied; row order is not kept.

Genes (6): TP53, EGFR, KRAS, PIK3CA, CTNNB1, BRAF
Column: ol-20-05-11986.nxml--A_Mutations_in_liver_cancer
Caption: single base substitutions in colon, lung and liver cancer were screened using TCGA database (**Table VII**)  Cancer gene mutation sites in The Cancer Genome Atlas databaseGeneTP53CTNNB1B, Mutation in lung cancerKRASEGFRPIK3CAC, Mutations in colon cancerBRAF

Paper: PMC7471748
